Paper: PMC8372325
Gene lists read by software from the paper's tables and supplementary files (Rummagene). Names were converted to human gene symbols, whatever the organism studied; row order is not kept.

Column: fonc-11-680873.nxml--Gene_symbol
Caption: presented in Figure 2. The top 10 upregulated and downregulated DEMs are listed in **Table 2**  The top 10 upregulated and downregulated differentially expressed mRNAsONECUT2AKR1C2PTH2RSFTPA2VGFVIL1HMP19NTRK1HPSAA1MATN1ACTA1GDF6MYBPC1CKMNKAIN1LHX2ACTN2KIRREL3MYH7
Genes (20): MYBPC1 MATN1 SAA1 MYH7 NSG2 CKM ONECUT2 AKR1C2 ACTA1 GDF6 VGF NTRK1 KIRREL3 HP LHX2 NKAIN1 ACTN2 SFTPA2 PTH2R VIL1
